Paper: PMC9581498
Source: Rummagene, which extracts columns of genes from supplementary tables. Genes are given as human symbols even where the study used another organism, and not in the table's order.

Column: main.nxml--Gene_Predictor_by_mRNA_ΔCt
Caption: 7 genes’ mRNA expression in the 4 groups is presented in Figure 4 and **Table 3**  Linear Discriminant Analysis Posterior Probabilities and Standardized CoefficientsACE2ACEAGTAGTR1ITGA5NPPBTF (F3)
Genes (6): ACE, ACE2, ITGA5, AGT, AGTR1, NPPB
